Source: Rummagene, which extracts columns of genes from supplementary tables. Genes are given as human symbols even where the study used another organism, and not in the table's order.

Genes (9): CDKAL1, FTO, HNF1B, IGF2BP2, KCNJ11, PPARG, SLC30A8, TCF7L2, WFS1
Column: v1.xml-Table_1-Gene

Paper: PMC7116808
